Paper: PMC2258187 (part 1 of 2)
Gene lists read by software from the paper's tables and supplementary files (Rummagene). Names were converted to human gene symbols, whatever the organism studied; row order is not kept.

Column: gb-2007-8-11-r247-S1.xls-current_study-Unnamed_6
Caption: additional data are available with the online version of this paper. Additional data file **1**  Additional data file 1Expression values at four time points for diurnally regulated genes, the clustering results from the GeneSpring software, and the gene identifiers used in our comparative analysis with five other publications  Click here for file
Genes (2383): AACS ABCA1 ABCB6 ABCB7 ABCB9 ABCC5 ABCE1 ABCF1 ABCF3 ABCG2 ABHD11 ABHD13 ABHD16A ABHD17A ABHD6 ABHD8 ABI2 ABI3BP ABLIM1 ABTB2 ACAA1 ACAT1 ACBD3 ACBD4 ACBD6 ACHE ACIN1 ACKR3 ACOT1 ACOT2 ACOT8 ACP1 ACP2 ACSS2 ACTA2 ACTG1 ACTL6B ACTN1 ACTR10 ACTR3 ACTR3B ACVR2A ADAM10 ADCY7 ADCYAP1 ADCYAP1R1 ADGRA1 ADGRA3 ADGRB3 ADGRE1 ADGRG6 ADGRL3 ADH5 ADIPOR2 ADRB1 ADRM1 ADSS2 AEBP1 AEBP2 AEN AFF4 AFG2A AGFG1 AGPAT4 AGPS AHCTF1 AHI1 AK5 AK8 AKAP1 AKAP10 AKIRIN1 AKR1A1 AKR7A2 AKR7A3 AKT1S1 AKTIP ALB ALCAM ALG11 ALG12 ALG2 ALKBH7 AMD1 AMDHD2 AMIGO1 AMY1A AMY1B AMY1C AMY2A AMY2B ANAPC15 ANGPTL6 ANK3 ANKRD10 ANKRD11 ANKRD12 ANKRD13D ANKRD17 ANKRD24 ANKRD46 ANKRD54 ANKRD6 ANXA11 ANXA7 AOPEP AP2A1 AP3M1 APAF1 APBB1 APC2 APCDD1 APEH APLP2 AQP4 ARAF AREL1 ARF4 ARF6 ARFGAP1 ARFGAP2 ARFIP1 ARHGAP1 ARHGAP12 ARHGAP15 ARHGAP20 ARHGAP33 ARHGEF18 ARHGEF3 ARHGEF7 ARID4B ARIH1 ARL3 ARL4A ARL6IP1 ARMC1 ARMC9 ARMCX5 ARRB2 ARSK ARX ASAH1 ASAP1 ASAP2 ASB3 ASB6 ASCC3 ASIC1 ASIC3 ASIC4 ASNSD1 ASPHD1 ASPSCR1 ATAD3A ATAD3B ATE1 ATF4 ATF6 ATF7 ATG101 ATG14 ATG2B ATG4D ATL2 ATOSA ATP10A ATP11A ATP11B ATP13A5 ATP1A3 ATP1B1 ATP2B3 ATP6AP2 ATP6V0B ATP6V0C ATP6V0E1 ATP6V1C1 ATP6V1D ATP7A ATP8B1 ATXN10 ATXN2 ATXN2L ATXN7 ATXN7L1 AUP1 AXIN1 B3GALNT2 B3GALT1 B3GALT6 B3GAT3 B4GALNT4 B4GALT2 B4GALT6 B4GALT7 BAG4 BAHD1 BAIAP2 BANF1 BAZ2B BBS2 BBS4 BBX BCAP31 BCAR1 BCAR3 BCAS2 BCAS4 BCL10 BCL11A BCL2 BCL7C BCL9L BCLAF1 BCOR BDH1 BDNF BECN1 BGN BHLHE40 BICD2 BICDL1 BKGD BLOC1S4 BMAL1 BMP1 BMP6 BMP7 BMPR2 BMS1 BNIP3L BORCS5 BRD2 BRD3 BRIX1 BROX BRPF3 BSG BTAF1 BTBD9 BTF3L4 BUD13 BUD23 C11orf24 C11orf68 C14orf119 C1GALT1 C1QB C1QL3 C1QTNF12 C1QTNF4 C5orf24 C6orf89 C9orf78 CA11 CA3 CA4 CA8 CAAP1 CABLES1 CABP1 CACNA1B CACNA1D CACNA2D1 CACNB1 CACNB2 CACNG2 CACNG4 CACUL1 CADM1 CADM4 CALR CAMK1 CAMK1G CAMK2A CAMK2N1 CAMKK1 CAMKMT CAND1 CANT1 CAPN10 CAPN15 CAPN7 CAPZA1 CASKIN1 CAT CBFA2T3 CBLL1 CBLL2 CBLN1 CBLN2 CBLN4 CBX5 CC2D1A CCAR1 CCDC127 CCDC22 CCDC28B CCDC43 CCDC47 CCDC74A CCDC74B CCKBR CCM2 CCN2 CCN4 CCND2 CCNE2 CCNG1 CCNL2 CCNT1 CCNT2 CCNY CCSER2 CCT8 CD2BP2 CD320 CD47 CD82 CDADC1 CDC23 CDC34 CDC37 CDC37L1 CDC42 CDC42EP4 CDC42SE1 CDC42SE2 CDC50A CDC73 CDH2 CDH8 CDK10 CDK11A CDK2AP1 CDK2AP2 CDK4 CDKL2 CDKN1A CDKN1B CDKN1C CDS2 CDY1B CDY2A CDY2B CDYL CEBPZ CELF1 CEND1 CENPB CEP104 CEP170 CEP250 CEP350 CEP57 CEP95 CERS5 CERT1 CFAP298 CGRRF1 CHCHD3 CHCHD6 CHD4 CHDH CHFR CHGA CHID1 CHKA CHMP4B CHMP6 CHORDC1 CHPT1 CHRAC1 CHRM1 CHRNA4 CHST10 CIART CIPC CIRBP CITED2 CKAP5 CKS2 CLCC1 CLDN5 CLIP4 CLK1 CLN5 CLN6 CLU CMAS CMTM6 CNIH2 CNN3 CNNM3 CNOT6 CNOT7 CNPPD1 CNTN1 CNTN3 CNTN6 COA3 COG1 COG6 COL1A1 COL6A1 COL6A2 COLGALT1 COMMD1 COMMD10 COMMD2 COMMD9 COMTD1 COP1 COPG1 COPS2 COPS7A COQ10B CORO1A CORO6 CORO7 COX5A CP CPD CPLX4 CPM CPSF6 CPT1A CR1L CRBN CREB3L3 CREBBP CRELD2 CREM CRH CRHR1 CRIM1 CRISP2 CRISP3 CRK CRLF3 CRMP1 CRNKL1 CRY1 CRY2 CRYAB CRYL1 CSAD CSDC2 CSF1 CSF1R CSF2RA CSNK1D CSNK1G1 CSTPP1 CT55 CTHRC1 CTNNB1 CTPS1 CTSE CTSH CTSZ CTTN CTU1 CTXN1 CUEDC2 CUL5 CUL7 CUX2 CWF19L1 CXXC1 CYB5R3 CYB5R4 CYBA CYC1 CYLD CYP3A4 CYP3A43 CYP3A5 CYP3A7 CYP51A1 CYS1 CYTH1 CYTH2 DAB2IP DAPK1 DBP DCAF12 DCAF7 DCBLD1 DCTN4 DCTN6 DCUN1D1 DCUN1D2 DCUN1D5 DDA1 DDB1 DDB2 DDIT4L DDR1 DDX10 DDX17 DDX18 DDX39A DDX3X DDX50 DEAF1 DEDD DEF6 DEGS1 DENND10 DERL1 DERL2 DFFB DGAT2 DGCR6 DGCR6L DGCR8 DGKA DGKE DGKZ DHCR24 DHODH DHPS DHX33 DHX35 DHX40 DIAPH1 DISP2 DKC1 DKKL1 DLAT DLC1 DLGAP2 DLGAP4 DMPK DMRTC1 DMTN DNAAF9 DNAI4 DNAJA1 DNAJA2 DNAJA4 DNAJB1 DNAJB11 DNAJB5 DNAJC1 DNAJC13 DNAJC14 DNAJC16 DNAJC18 DNAJC2 DNAJC3 DNAJC30 DNHD1 DNM1L DNMT3A DNPEP DOCK1 DOHH DOK3 DOLK DOT1L DPF1 DPF2 DPH1 DPP10 DPP7 DPYSL4 DPYSL5 DR1 DRAP1 DUSP14 DUSP2 DUSP3 DUSP4 DUSP6 DUSP7 DYNC1I2 DYNLT3 DYRK1A DYRK2 EAF1 EBNA1BP2 ECE1 EDEM3 EDF1 EDNRB EDRF1 EED EEF2K EFNA3 EFNB2 EFNB3 EFS EGLN1 EGLN2 EGR1 EIF3B EIF4E EIF4EBP1 EIF4EBP2 EIF5 EIF5A EIF6 ELAVL2 ELMO1 ELN ELOVL6 ELP6 EMB EML2 EML5 EMSY ENC1 ENDOD1 ENDOG ENO3 ENOX2 ENPP4 ENPP5 ENTPD6 EOGT EP300 EPB41L2 EPHA7 EPHB2 EPHB3 EPS15L1 EPS8 ERF ERGIC2 ERGIC3 ERI1 ERI3 ERLEC1 ERLIN1 ERMP1 ERO1A ERP44 ERRFI1 ESCO1 ESF1 ESRRA ESRRG ETS1 ETS2 ETV5 EVL EXOC6 EXOSC5 FAABTP FAAP20 FABP1 FABP5 FAH FAM110B FAM120A FAM120B FAM124A FAM13A FAM13C FAM204A FAM227B FAM241B FAM43A FAM43B FAM53B FAM53C FAM76A FAM91A1 FANCF FANCG FASTK FASTKD2 FBL FBXL15 FBXL19 FBXL3 FBXL4 FBXO2 FBXO21 FBXO28 FBXO3 FBXO30 FBXO31 FBXO42 FCGR2A FCGR2B FCGR2C FCSK FDFT1 FDPS FECH FEM1C FERMT2 FGFBP3 FIBP FIZ1 FKBP2 FKBP4 FKBP5 FKBP8 FKBP9 FLAD1 FLCN FLNA FLNB FLOT1 FLRT1 FMNL1 FNDC3A FNDC3B FNDC4 FNIP1 FOSL2 FOXG1 FOXK2 FOXP1 FOXP2 FOXP4 FRMD4B FSAF1 FSCN1 FSTL1 FSTL5 FTL FUBP1 FUNDC2 FUS FXR1 FYB1 FYRD1 FYTTD1 FZD1 FZD2 FZD3 FZD7 G3BP2 G6PC3 GAA GAB1 GABRA2 GABRA5 GABRB2 GABRG1 GABRG2 GAD2 GADD45A GAL3ST2 GALC GALE GALK1 GALK2 GALNS GALNT16 GALNT2 GALNT7 GALNT9 GALR1 GAS1 GAS7 GBF1 GCA GCH1 GCNT2 GDA GDAP1L1 GDAP2 GFOD1 GFPT2 GFRA4 GGCX GGNBP2 GGPS1 GGT7 GINS3 GIPC1 GIT2 GJB1 GJC2 GLCCI1 GLMN GLRX3 GLS2 GLUD1 GLUD2 GLUL GMCL1 GMCL2 GMFB GMPPA GNA11 GNA12 GNB2 GNB5 GNG11 GNG13 GNG3 GNL3 GNPDA1 GNPNAT1 GNS GOLPH3 GORAB GORASP1 GP9 GPC4 GPC6 GPI GPM6A GPN1 GPR12 GPR137 GPR137B GPR17 GPR22 GPR62 GPRASP1 GPRIN1 GPSM1 GPT2 GRAMD1A GRAMD1B GRB10 GRIA2 GRIK5 GRK3 GRPEL2 GSC2 GSE1 GSKIP GSN GSR GSTM2 GSTP1 GSTT1 GTF2IRD1 GTF3C2 GTPBP10 GTPBP3 GTPBP4 GTPBP8 GUCD1 GUCY1A1 GUCY1B1 H1-10 H2AX H2AZ1 H2BC13 HACD3 HADHA HADHB HAGHL HAPLN1 HAPSTR1 HARS2 HAUS2 HAX1 HCN2 HDAC11 HEATR3 HECTD2 HELZ HERC1 HERC4 HERPUD1 HERPUD2 HES5 HGH1 HIP1 HIP1R HIPK1 HIRIP3 HIVEP1 HK1 HMBOX1 HMG20A HMGB2 HMGCS1 HMGN2 HMGN4 HNRNPA2B1 HNRNPDL HNRNPF HNRNPH1 HNRNPK HNRNPLL HNRNPM HNRNPR HNRNPU HOMER1 HOMEZ HOOK1 HPS4 HRAS HRH1 HRH3 HRK HROB HS3ST2 HS3ST4 HS6ST2 HSD17B4 HSF1 HSP90AA1 HSP90AB1 HSP90B1 HSPA13 HSPA14 HSPA1A HSPA1B HSPA4 HSPA4L HSPA5 HSPB1 HSPH1 HTR1A HTRA2 HUNK IARS1 IARS2 ICMT ID4 IDE IDH1 IDI1 IER5 IER5L IFNAR1 IFT122 IFT54 IGFBP6 IL17D IL34 ILK INCENP INF2 ING4 ING5 INHBA INO80E INSIG1 INSIG2 INTS10 INTS12 INTS13 INTS8 IP6K2 IPMK IPO11 IPO13 IPO4 IPO5 IQCB1 IQGAP1 IQGAP2 IRAK2 IRF2BP2 IRF2BPL IRF3 ISCA1 ITFG1 ITFG2 ITGA10 ITGA4 ITGB1 ITGB5 ITM2A ITPK1 ITPKA ITSN2 IVNS1ABP IZUMO4 JADE1 JADE3 JAK1 JAK2 JAM2 JMJD6 JUN KALRN KANK3 KANSL2 KAT5 KATNA1 KCNA4 KCNAB3 KCNB1 KCNB2 KCNC1 KCNH5 KCNIP2 KCNJ4 KCNMB4 KCNQ2 KCNS2 KCNT1 KCNV1 KCTD1 KCTD13 KCTD15 KCTD20 KCTD21 KCTD5 KDM1B KDM2A KDM3A KDM5B KDR KHDC4 KHDRBS3 KIAA0319L KIAA0930 KIAA2013 KIF22 KIF2A KISS1R KLF10 KLF11 KLF16 KLF5 KLF9 KLHDC8B KLHL21 KLHL29 KLHL8 KMT2A KMT5A KPNA1 KPNA2 KPNA3 KPNA5 KRAS KRR1 KRT12 KXD1 LACTB2 LAMP3 LAMTOR1 LANCL2 LARP4 LARP6 LASP1 LAT LCN9 LCORL LDB1 LDHB LDLR LEMD2 LEPROTL1 LFNG LGR5 LIG3 LIMK1 LIN7B LIN7C LINGO1 LMAN2 LMBRD1 LMF2 LMNB1 LONP1 LONP2 LONRF2 LPCAT1 LPCAT2 LPIN2 LPP LRATD1 LRCH2 LRFN2 LRIG2 LRPPRC LRRC24 LRRC75B LRRC8D LRRK2 LRRN3 LRRTM1 LRRTM2 LRRTM3 LRRTM4 LSM12 LSM14A LSM2 LSS LTN1 LUC7L LUZP1 LXN LY6E LY86 LYPLA1 LZTFL1 LZTS2 MAD2L1 MAFG MAGED1 MAGED2 MAGED4 MAGEF1 MAN2B1 MANBA MANEA MANF MAOA MAP1B MAP1LC3A MAP2K5 MAP3K10 MAP3K6 MAP4K2 MAP4K4 MAP4K5 MAPK1 MAPK11 MAPK12 MAPK14 MAPK4 MAPK8 MAPRE1 MARCKSL1 MARK2 MARK3 MARK4 MAST1 MAT2A MATK MAX MAZ MBP MCCC2 MCF2L MCF2L2 MCL1 MDK MDM2 MEAF6 MED14 MED18 MED19 MED6 MEGF9 MEN1 MERTK MESD MET METAP1 METAP2 METRN METTL16 METTL21A METTL6 MEX3B MEX3C MFAP1 MFAP3 MFF MFHAS1 MFSD1 MGAT5B MGRN1 MGST3 MIB2 MIEF1 MIGA2 MIMS1 MINDY1 MINPP1 MIS12 MKKS MKLN1 MKNK2 MKRN2 MLEC MMP14 MMP16 MNMIP1 MOBP MPDU1 MPDZ MPHOSPH10 MPP3 MRM1 MRM3 MRPL11 MRPL12 MRPL19 MRPL3 MRPL40 MRPL54 MRPL57 MRPL58 MRPS11 MRPS15 MRPS18B MRTFA MSI1 MSMO1 MSRA MT-ND4 MT-ND5 MTCH2 MTCL1 MTF1 MTHFD1 MTHFD2L MTMR4 MTMR6 MTMR8 MTSS1 MUL1 MUS81 MVB12A MXD4 MXI1 MXRA8 MYCBP2 MYCN MYCT1 MYH14 MYH7B MYL9 MYNN MYO1C MYO9B MYORG NAA15 NAA16 NAA35 NAA50 NAAA NAB2 NABP1 NADK2 NALCN NANOS1 NANS NAP1L1 NAP1L2 NAPB NAPG NARF NAT9 NAV1 NAV2 NAV3 NCALD NCAM1 NCAM2 NCBP2 NCBP2L NCEH1 NCK1 NCOA4 NCOA5 NCOR2 NDFIP2 NDST1 NDUFAF4 NDUFB6 NDUFS1 NEDD4 NEDD4L NEFM NEK6 NELFE NEO1 NEUROD2 NFYA NHERF1 NHERF2 NHLRC2 NIP7 NIPBL NIPSNAP1 NISCH NKRF NKTR NLK NLN NMD3 NOC4L NOL8 NOP53 NOPCHAP1 NPHP4 NPR3 NPTX2 NPTXR NR1D2 NR1H2 NR2C1 NR2F1 NR3C1 NR4A2 NR4A3 NRAS NRDC NRP1 NSDHL NSF NSFL1C NSMCE3 NSMF NSUN2 NT5C2 NT5C3B NT5DC4 NTRK2 NTRK3 NTSR1 NUAK1 NUCLEOLIN NUDC NUDCD1 NUDT16L1 NUDT21 NUMB NUP153 NUS1 NUTF2 NXPH1 NXPH3 OAF OGA OGG1 OGN OGT OLFM1 OLFML1 OMG OPALIN OPRL1 OR2AG1 OR2AG2 ORC2 ORC3 ORC4 ORMDL2 OSBPL2 OSBPL3 OSBPL6 OSCP1 OSGEPL1 OTUB1 OTUB2 OTUD6B OTULINL OXSR1 OXT P2RY14 P4HA1 PACRG PACRGL PACSIN3 PAGR1 PAICS PAK3 PAK6 PAQR7 PARP1 PAXIP1 PAXX PCBP4 PCCB PCDH15 PCDH19 PCDH20 PCDHB4 PCF11 PCM1 PCMTD1 PCMTD2 PCNP PCNT PCOLCE PCOLCE2 PCSK1 PCSK2 PCYOX1 PCYT1A PDCD6IP PDCL PDE10A PDE1A PDE1B PDE7A PDE7B PDGFB PDGFRA PDGFRB PDHB PDHX PDIA3 PDIA6 PDIK1L PDK1 PDK3 PDLIM7 PDP1 PDS5B PDZD11 PDZD2 PEF1 PER1 PER2 PEX11A PEX19 PEX26 PEX3 PEX6 PFKFB2 PFKFB3 PFKFB4 PFKL PGD PGLS PGM2L1 PGS1 PHACTR1 PHACTR4 PHB1 PHC1 PHC2 PHF1 PHF10 PHF20 PHF21B PHF23 PHGDH PHKA2 PHLDA1 PHLDB1 PHOSPHO1 PHOSPHO2 PHTF1 PHYHIPL PIAS1 PIAS4 PIGA PIGQ PIGY PIH1D1 PIK3CA PIK3R1 PIK3R2 PINK1 PITHD1 PITPNC1 PITRM1 PJA1 PJA2 PKIA PKNOX1 PLA2G4E PLAA PLAGL1 PLCB4 PLCL2 PLEKHA2 PLEKHA3 PLEKHG4 PLEKHG5 PLK2 PLP2 PLPBP PLPP1 PLPP7 PLTP PLVAP PLXNB3 PLXNC1 PLXND1 PNCK PNISR PNKD PNKP PNMA1 PNN PNPO PNRC1 POC1B PODN POFUT1 POFUT2 POLD3 POLK POLR1A POLR2H POLR3A POLR3B POLR3E POLR3GL POMGNT2 POP1 POR POU3F1 POU3F3 PPARD PPARGC1B PPAT PPFIA1 PPFIA4 PPID PPIL1 PPIL3 PPM1F PPM1G PPP1CC PPP1R12A PPP1R15B PPP1R16A PPP1R8 PPP2CA PPP2R1A PPP2R2B PPP2R5C PPP2R5E PPP4R2 PPP4R3B PPP4R4 PPP5C PPP6C PPRC1 PRDM15 PRDM16 PRDM8 PRDX6 PRICKLE1 PRIM1 PRIM2 PRKAB1 PRKACA PRKACB PRKACG PRKAG1 PRKAR1A PRKAR2B PRKCA PRKCSH PRKDC PRMT3 PRMT7 PROS1 PRP4K PRPF18 PRPF3 PRPF31 PRPF38B PRPF39 PRPF4 PRPF40A PRPS1 PRPS2 PRR14 PRR14L PRR3 PRSS23 PRUNE2 PRXL2A PSIP1 PSMC1 PSMC2 PSMC4 PSMC5 PSMD11 PSMD3 PSME4 PSMF1 PSTK PTBP2 PTGR2 PTGS1 PTGS2 PTMS PTPN1 PTPN12 PTPN2 PTPN9 PTPRE PTPRF PTPRK PUS7 PXN PYCR3 QRICH1 QTRT2 R3HCC1 R3HDM1 RAB10 RAB11FIP2 RAB14 RAB18 RAB1B RAB2A RAB2B RAB33B RAB3B RAB3GAP2 RAB4A RABEP1 RABEP2 RABGAP1L RABGEF1 RABL3 RAC1 RAD21 RAD23B RAD50 RAE1 RAI14 RALB RALGDS RAMP1 RAMP3 RAN RANBP2 RANBP3L RANBP6 RANBP9 RAP1A RAP1B RAP2A RAP2B RAP2C RAPGEF5 RARS2 RASA3 RASD2 RASGEF1A RASGRP3 RASSF5 RAVER1 RBBP4 RBBP6 RBCK1 RBKS RBM10 RBM12B RBM14 RBM15B RBM24 RBM28 RBM33 RBM34 RBM5 RBMS2 RCAN1 RCBTB1 RCC2 RECQL REEP5 RELT REPS2 RESF1 REV1 REXO4 RFESD RFK RFLNB RFXAP RGCC RGL1 RGL2 RGMB RGS11 RGS14 RGS19 RHBDD2 RHBDL1 RHOA RHOBTB2 RHOBTB3 RHOU RIC1 RIC8A RIC8B RIF1 RIMS2 RIOK2 RIOK3 RIOX2 RIPOR1 RLIG1 RMI1 RMND5B RND1 RND2 RNF112 RNF115 RNF125 RNF138 RNF14 RNF144B RNF166 RNF167 RNF185 RNF2 RNF220 RNF26 RNF41 RNFT2 RNMT RNPC3 RNPS1 RO60 RP2 RPE RPL7L1 RPP25 RPRD1B RPRM RPS20 RPS6KA4 RPS6KA5 RPS6KL1 RPS9 RRAGA RRAS2 RRBP1 RRM1 RRM2B RSBN1 RSPH9 RSPO1 RSPRY1 RSRP1 RTN1 RTN4 RTN4R RUFY3 RUNDC1 RUSC1 RWDD3 RWDD4 RYBP S100A16 S100A6 SAE1 SAFB SAFB2 SAMD4B SAR1A SART1 SAV1 SBK1 SBNO1 SCAF8 SCAMP1 SCAPER SCFD1 SCG2 SCN3B SCNM1 SCPEP1 SCRN3 SCYL3 SDAD1 SDC2 SDC3 SDC4 SDCBP SDE2 SDF2L1 SDK2 SEC13 SEC14L2 SEC14L3 SEC24C SEC61A2 SEL1L SEMA3A SEMA3C SEMA4G SEMA5A SEMA6B SEMA7A SENP8 SEPTIN1 SEPTIN11 SEPTIN4 SEPTIN5 SEPTIN6 SEPTIN8 SERBP1 SERF1A SERINC1 SERPINA1 SERPINH1 SERPINI1 SESTD1 SETD1B SETDB1 SEZ6 SF1 SF3A3 SF3B1 SF3B4 SFI1 SFPQ SFSWAP SFT2D1 SGK2 SGK3 SGMS1 SGTA SH2B3 SH2D3C SH2D5 SH3BGRL SH3BGRL3 SH3BP5 SH3BP5L SH3GL3 SHANK3 SHARPIN SHB SHC2 SHC4 SHMT2 SHROOM2 SIAE SIAH2 SIDT1 SIL1 SINHCAF SIPA1L1 SIPA1L2 SIRT1 SIRT3 SIRT5 SKA2 SKI SLC12A9 SLC13A3 SLC13A4 SLC15A4 SLC16A2 SLC17A5 SLC1A1 SLC22A17 SLC25A10 SLC25A18 SLC25A27 SLC25A30 SLC25A32 SLC25A37 SLC25A42 SLC25A44 SLC25A5 SLC29A4 SLC2A1 SLC2A14 SLC2A3 SLC30A5 SLC33A1 SLC35A3 SLC35A4 SLC35A5 SLC35F3 SLC35F5 SLC35H1 SLC36A1 SLC38A2 SLC39A10 SLC39A2 SLC39A6 SLC3A2 SLC41A1 SLC4A10 SLC4A3 SLC50A1 SLC52A1 SLC52A2 SLC60A1 SLC66A2 SLC6A15 SLC6A17 SLC6A2 SLC6A20 SLC6A6 SLC6A7 SLC71A1 SLC71A2 SLC7A1 SLC7A10 SLC7A11 SLC7A14 SLC7A4 SLC7A5 SLC7A6 SLC9A5 SLC9A9 SLCO1A2 SLCO2B1 SLF1 SLIT2 SLX9 SMAD1 SMAD3 SMAD7 SMARCA2 SMARCAD1 SMARCAL1 SMC3 SMC6 SMPD3 SMURF2 SMYD1 SNCA SNN SNRNP48 SNTA1 SNW1 SNX10 SNX2 SNX27 SNX5 SNX6 SNX8 SOCS7 SOD2 SON SORBS1 SORBS2 SORCS3 SORD SOWAHA SOWAHB SOX11 SOX17 SOX18 SP8 SPAG7 SPAST SPG21 SPICE1 SPOCK2 SPON1 SPR SPRED1 SPRED2 SPRED3 SPRY2 SPRY3 SPRYD4 SPSB1 SPSB3 SPSB4 SPTLC1 SPTY2D1 SQLE SREK1 SRFBP1 SRI SRM SRP54 SRPK1 SRR SRRM1 SRSF1 SRSF10 SRSF2 SRSF3 SRSF5 SRSF6 SRSF7 SSB SSBP2 SSBP4 SSR1 SSTR2 ST3GAL2 ST3GAL3 ST6GALNAC5 ST8SIA2 ST8SIA5 STAG1 STAM STARD3NL STARD4 STARD7 STARD8 STARD9 STAU1 STK38 STK38L STK4 STMN2 STRAP STT3A STT3B STX12 STX4 STX7 STXBP3 STXBP5 SUCLA2 SUCO SUGP1 SUGT1 SULT4A1 SUN1 SURF4 SURF6 SUSD6 SUZ12 SV2B SYNE1 SYNJ2 SYNPO SYNRG SYPL1 SYT11 SYT12 SYT13 SYT5 SYVN1 TACC1 TAF1 TAF10 TAF1L TAF3 TAF4 TAF4B TAMALIN TARDBP TAX1BP1 TBC1D20 TBC1D23 TBC1D4 TBCD TBCEL TBK1 TCEA1 TCEA2 TCERG1 TCF12 TCTA TEF TELO2 TEX10 TEX264 TFDP1 TFDP3 TFG TGFB3 TGFBR1 TGFBR3 TGS1 THAP1 THAP12 THAP3 THAP7 THOC1 THOC3 THRB THRSP THTPA TIA1 TIAL1 TICAM2 TIMM17B TIMM29 TIMM44 TIMP2 TIMP3 TIPIN TJAP1 TJP1 TJP2 TKT TLCD3B TLE3 TLE5 TLK2 TLN2 TM7SF2 TM7SF3 TMBIM1 TMCC1 TMED8 TMEM108 TMEM109 TMEM119 TMEM123 TMEM132A TMEM132C TMEM160 TMEM175 TMEM178A TMEM18 TMEM185A TMEM185B TMEM204 TMEM255A TMEM33 TMEM38B TMEM47 TMEM50B TMEM64 TMEM87B TMEM9 TMOD2 TMT1A TMTC1 TMTC3 TMTC4 TMX1 TMX3 TNFAIP1 TNFAIP6 TNFRSF21 TNFSF12 TNIK TNKS TNKS2 TOM1 TOMM20 TOMM40 TOMM40L TOMM70 TOP1 TOP2B TOR1AIP2 TOR1B TPCN1 TPD52L2 TPI1 TPK1 TPP2 TPRKB TRA2B TRAF3 TRAF7 TRAIP TRAPPC12 TRERF1 TRIB2 TRIM21 TRIM27 TRIM35 TRIM59 TRIM62 TRIO TRIP12 TRMT1 TRMT10A TRMT13 TRO TRPC5 TRPM6 TRUB2 TSC1 TSC22D1 TSC22D3 TSC22D4 TSG101 TSHZ3 TSNAX TSPAN13 TSPAN3 TSPAN31 TSPAN7 TSPOAP1 TSPYL2 TSPYL4 TSR1 TSR2 TST TTC1 TTC17 TTC19 TTC3 TTC39C TTC9C TTPA TUB TUBA4A TUBB2A TUBB2B TUBB3 TUBG1 TUBGCP2 TUSC3 TXLNA TXNDC17 TXNRD1 TYRO3 UAP1 UBA3 UBA6 UBALD1 UBALD2 UBE2B UBE2D3 UBE2F UBE2I UBE2L3 UBE2M UBE2Q2 UBE2S UBE2V1 UBL7 UBR2 UBR3 UBR4 UBTD2 UBXN4 UBXN6 UBXN8 UFM1 UGGT1 ULK1 UNC119 UNC5A UQCRC1 URB2 URI1 URM1 USF2 USP11 USP2 USP22 USP24 USP3 USP34 USP37 USP38 USP46 USP9X UTP14A UTP25 UTP4 VAMP3 VANGL2 VASN VCAM1 VDAC1 VEZF1 VGF VIM VIRMA VLDLR VPS11 VPS35 VPS37A VPS37D VPS50 VPS52 VSIR VSTM2A VTN VWA1 WAPL WASHC4 WASHC5 WASL WBP2 WBP4 WDR17 WDR26 WDR3 WDR37 WDR43 WDR44 WDR46 WDR48 WDR54 WDR6 WDR75 WDR77 WEE1 WLS WNK1 WNK4 WNT4 WNT7B WWC1 WWP1 XBP1 XPO1 XPO6 XPR1 XRN2 YBX3 YIPF3 YIPF4 YIPF6 YME1L1 YOD1 YRDC YTHDC1 YTHDF1 YWHAB YWHAQ ZBTB1 ZBTB16 ZBTB2 ZBTB22 ZBTB24 ZBTB40 ZC3H13 ZC3H6 ZC4H2 ZCCHC12 ZCCHC7 ZCCHC8 ZCCHC9 ZDHHC15 ZDHHC18 ZDHHC5 ZDHHC7 ZDHHC8 ZEB2 ZFAND3 ZFAND4 ZFAND6 ZFHX3 ZFP2 ZFR ZFR2 ZFYVE1 ZFYVE27 ZFYVE28 ZFYVE9 ZIC5 ZIK1 ZKSCAN3 ZKSCAN4 ZKSCAN8 ZMIZ1 ZMYM1 ZMYM2 ZMYM3 ZMYND11 ZMYND8 ZNF143 ZNF180 ZNF207 ZNF24 ZNF260 ZNF263 ZNF282 ZNF318 ZNF322 ZNF326 ZNF329 ZNF334 ZNF346 ZNF396 ZNF414 ZNF420 ZNF428 ZNF436 ZNF446 ZNF462 ZNF574 ZNF598 ZNF622 ZNF623 ZNF655 ZNF667 ZNF7 ZNF703 ZNF706 ZNF71 ZNF710 ZNF711 ZNF76 ZNF764 ZNF771 ZNF785 ZNF787 ZNF8 ZNF800 ZNF830 ZNFX1 ZNHIT1 ZNRD2 ZNRF1

Column: gb-2007-8-11-r247-S1.xls-Panda_2002-HUMAN_ORTHOLOG_OF_MOUSE_LIVER_GENE
Genes (298): ABCC2 ACO2 ACSL5 ADH4 ADPRM AGXT AHCY AK4 AKR1C1 AKR1C2 AKR1C3 AKR1C4 ALAS1 ALDH1A1 ALDOB AMD1 ANKRD17 ARG1 ARSA ATF5 ATL2 ATP1A1 ATP6V0B AVPR1A AZIN1 BHLHE40 BHMT BNIP3 BRI3 BTG1 C6orf89 CACNB2 CACYBP CAPRIN1 CCDC90B CD47 CD82 CD9 CDH5 CDK8 CDO1 CEBPB CELA1 CES1 CHP1 CIDEB CIPC CIRBP CITED2 CLEC4F CLK4 COA6 COASY COL18A1 COL4A1 CPT1A CRIP2 CRY1 CSAD CSNK1A1 CSNK1A1L CTSA CTSS CYB5B CYP2A13 CYP2A7 CYP3A4 CYP3A43 CYP3A5 CYP3A7 CYP4A11 CYP4A22 CYP51A1 CYP7A1 DAZAP2 DHRS3 DIO1 DIPK2A DNAJB6 DSP ECI2 EGR1 EIF1 EIF1AY EIF4G2 ELOVL3 ELOVL5 ELOVL6 ENPEP ENPP2 ERAL1 ERBB3 ESD ETHE1 EVI5 FBXO21 FDFT1 FDX1 FERMT2 FGB FGF1 FGG FH FKBP4 FKBP5 G0S2 GABARAPL1 GAS2 GJB1 GLDC GLO1 GLRX GNS GPCPD1 GPR27 GRN GSTM4 GUCD1 H2BC12 HAL HECA HERPUD1 HMGCL HMGCR HMGCS1 HNRNPDL HNRNPL HSD17B2 HSD3B1 HSD3B2 HSP90AA1 HSP90AB1 HSPA8 HSPE1 HSPH1 ID2 IDI1 IER2 IFT46 IGFBP4 IRGC ITIH3 ITPK1 IVNS1ABP KLF10 KRT18 KRT8 LAMTOR1 LARGE1 LASP1 LGALS9 LGALS9B LGALS9C LMO7 LONP2 LPIN1 LPIN2 LPL MACF1 MAN2A1 MAP2K3 MAP3K1 MAPK14 MAPKAPK2 MARCHF5 MBL2 MCFD2 METTL26 MFF MGLL MIA2 MKNK2 MPRIP MRPL51 MRPS24 MTOR NDEL1 NDFIP1 NDRG1 NDRG2 NDUFAF4 NET1 NFIL3 NFIX NHERF1 NNMT NOCT NPC1 NR1D1 NR1D2 NRDC OAZ1 ORMDL3 OTUD5 P2RX4 PAH PAPSS2 PBRM1 PCBP2 PDCD4 PDHB PER2 PFDN2 PHB1 PHYH PIM3 PLA2G12A PLIN2 PLRG1 PNKD PNP PNRC2 POR PPARA PRDX6 PRKAR1A PRNP PRPF6 PSMA3 PSMA5 PSMC2 PSMD11 PTER PTP4A1 RAB14 RAB5A RAD23B RBPMS RCAN1 RDH16 RETREG1 RFC1 RHOU RNF4 RORA RPRD2 RRBP1 S100A10 SAR1B SC5D SEPTIN9 SERP1 SERPINA6 SERPINF2 SIGMAR1 SLC10A1 SLC22A1 SLC25A47 SLC27A2 SLC2A2 SLC35B1 SLC37A4 SLC38A2 SLC7A2 SMARCA2 SON SPG21 SQSTM1 SRSF5 ST3GAL5 STBD1 SUMO3 TAP1 TARS1 TCEA3 TEX261 TFDP1 TFDP3 TFPI2 TIMM8A TLCD4 TMEM14B TMEM14C TMEM37 TMEM97 TOX4 TRIM41 TRIM52 TSC22D1 TSKU TTR TUBA8 TUBB TUBB2A TUBB2B UBTF UBXN1 UIMC1 UPP2 USP2 USP4 VCP VPS4B WRNIP1 XPO6 ZFP36L1 ZNF207 ZNF362

Column: gb-2007-8-11-r247-S1.xls-Panda_2002-Unnamed_6
Genes (289): ABCC2 ACO2 ACSL5 ADH4 ADPRM AGXT AHCY AKR1C1 AKR1C2 AKR1C3 AKR1C4 ALAS1 ALDH1A1 ALDOB AMD1 ANKRD17 ARG1 ARSA ASL ATF5 ATL2 ATP1A1 ATP6V0B AVPR1A AZIN1 BHLHE40 BHMT BNIP3 BRI3 BTG1 C6orf89 CACNB2 CACYBP CAPRIN1 CCDC90B CD47 CD82 CD9 CDH5 CDK8 CDO1 CEBPB CELA1 CES1 CIDEB CIPC CIRBP CITED2 CLEC4F CLK4 COA6 COASY COL18A1 COL4A1 CPT1A CRIP2 CRY1 CSAD CSNK1A1 CSNK1A1L CTSA CTSS CYB5B CYP2A13 CYP2A7 CYP3A4 CYP3A43 CYP3A5 CYP3A7 CYP4A11 CYP4A22 CYP51A1 CYP7A1 DAZAP2 DHRS3 DIO1 DIPK2A DNAJB6 DSP ECI2 EGR1 EIF1 EIF1AY EIF4G2 ELOVL3 ELOVL5 ELOVL6 ENPEP ENPP2 ERAL1 ERBB3 ESD ETHE1 EVI5 FBXO21 FDFT1 FDX1 FERMT2 FGB FGF1 FGG FH FKBP4 FKBP5 G0S2 GABARAPL1 GAS2 GJB1 GLDC GLO1 GLRX GNS GPR27 GRN GSTM2 GUCD1 H2BC12 HAL HECA HERPUD1 HMGCL HMGCR HMGCS1 HNRNPDL HNRNPL HSD17B2 HSD3B1 HSD3B2 HSP90AA1 HSP90AB1 HSPA8 HSPE1 HSPH1 ID2 IDI1 IER2 IFT46 IGFBP4 IRGC ITIH3 ITPK1 IVNS1ABP KLF10 KRT18 KRT8 LAMTOR1 LARGE1 LASP1 LGALS9 LMO7 LONP2 LPIN1 LPIN2 LPL MACF1 MAN2A1 MAP2K3 MAP3K1 MAPK14 MAPKAPK2 MARCHF5 MBL2 MCFD2 MFF MGLL MIA2 MKNK2 MRPL20 MRPL51 MRPS24 MTOR NDEL1 NDFIP1 NDRG1 NDRG2 NDUFAF4 NET1 NFIL3 NFIX NHERF1 NNMT NOCT NPC1 NR1D1 NR1D2 NRDC OAZ1 ORMDL3 OTUD5 P2RX4 PAH PAPSS2 PCBP2 PDCD4 PDHB PER2 PEX26 PFDN2 PHB1 PHYH PIM3 PIP4K2B PLA2G12A PLIN2 PLRG1 PNKD PNRC2 POR PPARA PRDX6 PRKAR1A PRNP PRPF6 PSMA3 PSMA5 PSMC2 PSMD11 PTER PTP4A1 RAB14 RAB5A RAD23B RBPMS RCAN1 RDH16 RFC1 RHOU RNF4 RORA RPRD2 RRBP1 S100A10 SAR1B SC5D SEPTIN9 SERPINA6 SERPINF2 SIGMAR1 SLC10A1 SLC22A1 SLC25A47 SLC27A2 SLC2A2 SLC35B1 SLC37A4 SLC38A2 SLC7A2 SMARCA2 SON SPG21 SQSTM1 SRSF5 ST3GAL5 SUMO3 TAP1 TARS1 TCEA3 TEX261 TFDP1 TFDP3 TFPI2 TIMM8A TLCD4 TMEM14B TMEM14C TMEM37 TMEM97 TOX4 TRIM41 TRIM52 TSC22D1 TSKU TSPAN4 TTR TUBB TUBB2A TUBB2B UBTF UIMC1 UPP2 USP2 USP4 VCP VPS4B WRNIP1 XPO6 ZFP36L1 ZNF207 ZNF362

Column: gb-2007-8-11-r247-S1.xls-Panda_2002-HUMAN_ORTHOLOG_OF_MOUSE_SCN_GENE
Genes (279): ACAA2 ACOT7 ACTG1 ADCYAP1 ADSS2 AK4 ANKRD10 ANP32A ANP32D ANP32E AP1AR AP4S1 AP5S1 ARMCX2 ARRB1 ASL ASNS ATN1 ATP5MG ATP6V1A AVPR1A BLCAP BMAL1 BNIP3 BSG BTG1 BUD31 BZW2 C12orf57 CACNA2D3 CADM1 CALB2 CALCR CAPRIN1 CAPZA2 CAVIN3 CCDC12 CCDC142 CCK CCKAR CCN3 CDC50A CDC7 CFH CFHR3 CFHR4 CHD1 CHMP2A CHRNB2 CIB2 CLCN3 CLCN4 CLDN11 CLDN5 CLK1 COA3 COX6A1 COX7A2 COX7B CPSF2 CSDE1 CTPS1 CYB5B CYSTM1 DBI DENND4C DNAJB1 DRAM2 DUSP1 EHMT2 EIF2S3 EIF3J EPC1 ERH ERLIN1 FABP7 FBXO3 FBXO8 FEZ1 FKBP4 FLT3 FNTA FRRS1 GAD1 GGCT GNB5 GNG5 GNL3 GSTM3 GSTP1 H2AZ2 H2BC12 HAP1 HBA1 HBA2 HDC HERC1 HIF1A HIGD2A HIGD2B HNRNPA2B1 HNRNPDL HNRNPH1 HS3ST1 HSD17B11 ID3 IDI2 IMP3 INSL4 ISCA2 JPT1 LAMTOR5 LONP2 LSM3 LXN MANF MAP1LC3A MAPK10 MAPRE1 MARCKSL1 MARK3 MGST3 MRPL13 MRPL21 MRPL41 MRPL43 MRPS18A MS4A1 MYCBP2 MYL12A MYL12B NACA NAP1L1 NAP1L2 NAPA NBR1 NDN NDUFA8 NDUFB10 NDUFB11 NDUFS5 NDUFV2 NKX6-2 NOP16 NR1D1 NR1D2 NSMCE4A NXF1 OLFM1 OTUB1 OTUD4 PABPN1 PAIP2B PCDHA6 PCM1 PDCD4 PDGFA PDRG1 PEA15 PEG3 PENK PER2 PEX13 PGLS PGRMC1 PLA2G7 PLIN2 POLR2E PPDPF PREPL PSEN2 PSMB1 PSMD8 PTK2 PTN PTP4A1 PURA RASD1 RASL11B RBBP4 RBM17 RBP1 RBP5 RCAN1 RGS16 RGS2 RHOQ RLN1 RLN2 RNASET2 RNF181 RNF26 RPL10A RPL19 RPL36 RPS15A RPS23 RPS25 RTN1 RTN2 RTN3 RTRAF RUFY1 SC5D SCG3 SEC61B SEC61G SELENOS SEMA4F SERPINE1 SF3B5 SF3B6 SFXN1 SGK1 SHKBP1 SLC12A2 SLC25A43 SLC35A3 SLC35H1 SLC8A1 SLK SMARCA2 SMDT1 SNAP25 SNRNP27 SNRPD2 SOCS1 SOCS2 SPAG7 SPTAN1 SRP14 SRSF11 SRSF5 SS18 SSNA1 SST STAC STIP1 STMN2 STXBP3 SUGT1 SYNCRIP TAF10 TAF1B TBCB TCEAL7 TCEAL9 TFB2M TJP1 TMEM223 TOB1 TOP1 TPD52L1 TPP1 TRAPPC1 TRAPPC2L TSC22D1 TUBB TYMS UBA2 UBA3 UBE2E1 UBL3 UBP1 UFD1 UQCC2 USP9X UTP18 VPS4B VPS54 WDR43 WSB1 XPO1 YBX3 YWHAH ZKSCAN1 ZNF148 ZNF706 ZRSR2

Column: gb-2007-8-11-r247-S1.xls-Panda_2002-Unnamed_22
Genes (272): ACAA2 ACOT7 ACTG1 ADCYAP1 ADSS2 ANKRD10 ANP32A ANP32D ANP32E AP1AR AP4S1 ARMCX2 ARRB1 ASNS ATN1 ATP5MG ATP6V1A AVPR1A BACC1 BLCAP BMAL1 BNIP3 BSG BTG1 BUD31 BZW2 C12orf57 CACNA2D3 CADM1 CALB2 CALCR CAPRIN1 CAPZA2 CAVIN3 CCDC12 CCK CCKAR CDC50A CDC7 CFH CFHR3 CFHR4 CHCHD10 CHD1 CHMP2A CHRNB2 CIB2 CLCN3 CLCN4 CLDN11 CLDN5 CLK1 COA3 COG8 COX6A1 COX7A2 COX7B CPSF2 CTPS1 CYB5B CYSTM1 DBI DENND4C DNAJB1 DRAM2 DUSP1 EHMT2 EIF2S3 EIF3J EPC1 ERH ERLIN1 FABP7 FBXO3 FBXO8 FEZ1 FKBP4 FLT3 FNTA FRRS1 GAD1 GGCT GNB5 GNG5 GNL3 GSTM3 GSTP1 H2AZ2 H2BC12 HAP1 HBA1 HBD HDC HERC1 HIF1A HIGD2A HIGD2B HNRNPA2B1 HNRNPDL HNRNPH1 HS3ST1 HSD17B11 ID3 IDI2 IMP3 INSL4 ISCA2 JPT1 LAMTOR5 LONP2 LSM3 LXN MANF MAP1LC3A MAPK10 MAPRE1 MARCKSL1 MARK3 MGST3 MRPL13 MRPL20 MRPL21 MRPL41 MRPL43 MRPS17 MRPS18A MS4A1 MYCBP2 NACA2 NAP1L1 NAP1L2 NAPA NBR1 NCOA4 NDN NDUFA8 NDUFB10 NDUFB11 NDUFS5 NDUFV2 NKX6-2 NR1D1 NR1D2 NRAS NSMCE4A NXF1 OLFM1 OTUB1 OTUD4 PABPN1 PCDHAC1 PCM1 PDCD4 PDGFA PDRG1 PEA15 PENK PER2 PEX13 PGLS PGRMC1 PIP4K2B PLA2G7 PLIN2 POLR2E PREPL PSEN2 PSMB1 PSMD8 PTK2 PTN PTP4A1 PURA RASD1 RASL11B RBBP4 RBM17 RBP1 RBP5 RCAN1 RGS16 RGS2 RHOQ RLN1 RLN2 RNASET2 RNF26 RPL10A RPL19 RPL36 RPS15A RPS23 RPS25 RTN1 RTN2 RTN3 RTRAF RUFY1 SC5D SCG3 SEC61B SEC61G SEMA4F SEPTIN4 SERPINE1 SF3B5 SFXN1 SGK1 SHKBP1 SLC12A2 SLC12A8 SLC25A43 SLC35A3 SLC35H1 SLC8A1 SLK SMARCA2 SMDT1 SNAP25 SNRPD2 SOCS1 SOCS2 SPAG7 SPTAN1 SRP14 SRSF11 SRSF5 SS18 SSNA1 SST STAC STIP1 STMN2 STXBP3 SUGT1 SYNCRIP TAF10 TAF1B TAF9 TBCB TCEAL7 TCEAL9 TFB2M TJP1 TOB1 TOP1 TPD52L1 TPP1 TRAPPC1 TRAPPC2L TSC22D1 TUBB TYMS UBA3 UBE2E1 UBL3 UBP1 UFD1 UQCC2 USP9X UTP18 VPS4B VPS54 WDR43 WSB1 XPO1 YBX3 YWHAH ZIM2 ZKSCAN1 ZNF706 ZRSR2
